Paper: PMC7653856
Gene lists read by software from the paper's tables and supplementary files (Rummagene). Names were converted to human gene symbols, whatever the organism studied; row order is not kept.

Column: 12864_2020_7192_MOESM5_ESM.xlsx-Sheet1-Unnamed_8
Caption: lncRNAs, and the potentiality of lncRNA as cis-acting was determined. With regard to cis-action, **5**  Additional file 5. DE-lncRNAs and their cis-target genes
Genes (99): ABI1 ALOX5AP ALPK1 ARPP19 ASPNAT ATOSA CBX2 CBX4 CBX8 CLEC17A COX15 COX16 CSNK1G3 CUL1 CUTC DDX39A DEF6 ELAPOR1 ENTPD7 EPHB1 EZH2 FAM114A1 FAM135B FAM171A2 FANCE FBN2 FGFR3 FRMPD2 GINS4 GIPC1 GPAT4 GRN H2AC12 H2AC14 H2BC15 H2BC9 H4C5 HDAC2 HGF HMGB1 HS3ST5 ITGA2B KDM5A KIAA1614 LETM1 MAP2 MASTL MRPL15 MYBPHL NDUFA12 NDUFB7 NECTIN1 NKX2-3 NR2C1 NSD2 PECAM1 PKD2L1 PPARD PRKN PRSS16 PSRC1 RGS20 RPL10A RUNDC3A SAV1 SCD SEMA3E SLC25A28 SLC25A39 SLC4A1 SLC8A3 SORT1 ST8SIA2 STX6 SYNJ2BP TACC3 TBC1D16 TCEA1 TEAD3 TECR TEX2 TLR1 TLR10 TLR6 TMEM129 TRIM10 TRIM15 TRIM26 TRIM27 TRIM40 UBTF UNC80 USPL1 ZBTB18 ZFPM2 ZNF311 ZNF383 ZNF568 ZNF829

Column: 12864_2020_7192_MOESM4_ESM.xlsx-DEGs-Unnamed_1
Caption: > 1and P < 0.05 as criteria. Seventy-eight (78) lncRNA transcripts were differentially expressed, 6**4**  Additional file 4. Total number of identified genes and DEGs
Genes (152): ACAP3 ACTC1 ACTG2 ACTN1 ACTN2 ACTN4 ADI1 AP1S3 AP2A2 AQP8 ATP2B4 ATP5ME BAG2 CA4 CCL14 CCT4 CD82 CDON CFAP54 CFL2 CKM CLDND1 CNN1 COCH COL1A1 COLEC10 CPXM2 CRIPT CSRP1 CYCS CYP1A1 CYP1B1 CZIB DDX3X DES DGKB DNAJC10 DPF1 DPYSL3 EPAS1 FAM32A FBLN1 FKBP11 FN1 GALNS GAPT GCH1 GIP GRB2 GUCA2A GUCA2B HACD2 HAND2 HSP90AA1 HSPBAP1 HSPG2 ITGB1 KCNMA1 KCNMB1 KCTD12 KRTCAP2 KXD1 LGALS1 LIMA1 LY86 LYZ MAGOH MARVELD3 MRNIP MRPS9 MSRB3 MTMR3 MYH11 MYL9 MYLK NAPA NAV2 NCKIPSD NCS1 NDUFA13 NDUFS5 NEBL NEFL NF2 NTPCR NTS OASL OLFML2B PAPPA PCBP2 PCP4 PDCD10 PDLIM3 PGM5 PLN PLP2 PLXNB2 POPDC3 POU2F1 PPP1R3C PRELP PSMB7 PSMC6 RGS13 RIC8A RNF181 RPL22 RPS13 RPS16 RPS20 SALL1 SCHIP1 SDR16C5 SERINC1 SERPINE3 SFRP2 SH3BGRL3 SIDT2 SLC26A6 SLC35F1 SLC45A4 SLC66A3 SLIT3 SMIM31 SMTN SNRPD3 SNX4 SOCS3 SORBS1 SORBS2 SOSTDC1 SPCS3 SPINK1 SYNM SYNPO2 TACR2 TENM4 THBS2 TNN TPM1 TPM2 TUBAL3 TUBGCP3 TXNDC12 UGCG VGLL3 VIM VPS28 WDR75 ZBBX ZNF503 ZNF787
